Paper: PMC10646734
Gene lists read by software from the paper's tables and supplementary files (Rummagene). Names were converted to human gene symbols, whatever the organism studied; row order is not kept.

Column: NIHMS1938563-supplement-6.xls-Human_Data-Unnamed_11
Caption: Here, we observed 62 DARs between the monocytes isolated from females compared to males [**Supplementary Table 6**]
Genes (44): WDR74, CDV3, HNRNPA0, SGO1, RUMY4, TBC1D10B, DDX5, IBTK, MANBA, PNPLA8, LAPTM5, CREBRF, SPRY3, SCYL3, ELL, CWH43, VEZT, CCDC59, METTL15, MORF4L2, LARP4B, BAGE3, JUN, OXSR1, SPIN4, EIF5A, TRAPPC9, OR4F29, NF2, PPIP5K2, MAP3K8, TESK1, NUDT16, G3BP1, PSME3IP1, ETF1, DGCR6, HNRNPUL1, TET2, MON1B, VAPA, ANKHD1-EIF4EBP3, P4HB, PABPN1
